Paper: PMC6016438
Gene lists read by software from the paper's tables and supplementary files (Rummagene). Names were converted to human gene symbols, whatever the organism studied; row order is not kept.

Column: medscimonit-24-3752.nxml--Gene
Caption: 95% CI=0.485–0.867; adjusted P=0.011, HR=0.686, 95% CI=0.514–0.916; and adjusted P=0.018, HR=0.706, 95% CI=0.530–0.942, respectively; **Table 5**  Prognostic survival analysis according to high or low expression of DCTN family genesDCTN1HighLowMissingDCTN2DCTN3DCTN4missingDCTN5DCTN6
Genes (6): DCTN1 DCTN2 DCTN3 DCTN4 DCTN5 DCTN6
